Paper: PMC5620011
Gene lists read by software from the paper's tables and supplementary files (Rummagene). Names were converted to human gene symbols, whatever the organism studied; row order is not kept.

Column: ganc-08-659.nxml--Gene_symbol
Caption: The TNBC-2**5**  TNBC-25 compared to select TNBC based on T-test analysis of microarray datasetsST6GALNAC5C8ORF46NFE4TMEM158FASIL32BIRC3MYBL1ETS1MOXD1IL15LRRC8CICAM1CXCR4TRILDHCR24
Genes (14): BIRC3 CXCR4 DHCR24 ETS1 FAS ICAM1 IL15 IL32 LRRC8C MOXD1 MYBL1 ST6GALNAC5 TMEM158 TRIL
